Paper: PMC8838680
Source: Rummagene, which extracts columns of genes from supplementary tables. Genes are given as human symbols even where the study used another organism, and not in the table's order.

Column: polymers-14-00519.nxml--Batch_Code; polymers-14-00519.nxml--Batch_Codes; polymers-14-00519.nxml--Formulations
Caption: into Korsemeyer–Peppas model, then the formulations described the Fickian diffusion mechanism (Table 10 and **Table 11**)  Release kinetics of metronidazole floating effervescent tablets in 0.9% NaClFormulation CodesF2F3F4F6F7F8
Genes (6): F2, ATP5PF, F5, F8, F3, F7

Column: polymers-14-00519.nxml--Power_Law
Genes (5): F8, F2, F3, F7, ATP5PF
